Source: Rummagene, which extracts columns of genes from supplementary tables. Genes are given as human symbols even where the study used another organism, and not in the table's order.

Genes (244): ACIN1, AGGF1, ALYREF, AQR, ARGLU1, BAG2, BCAS2, BUB3, BUD13, BUD31, C9orf78, CACTIN, CCAR1, CCAR2, CCDC12, CD2BP2, CDC40, CDC5L, CDK10, CDK11A, CELF1, CFAP20, CHERP, CIRBP, CLNS1A, CRNKL1, CTNNBL1, CWC15, CWC22, CWC27, DDX17, DDX23, DDX39B, DDX3X, DDX41, DDX42, DDX46, DDX5, DHX15, DHX16, DHX35, DHX38, DHX57, DHX8, DHX9, DNAJC6, DNAJC8, EFTUD2, EIF4A3, ELAVL1, ESS2, FAM32A, FAM50A, FAM50B, FRA10AC1, FRG1, FUS, GPATCH1, GPKOW, HNRNPA0, HNRNPA1, HNRNPA2B1, HNRNPA3, HNRNPAB, HNRNPC, HNRNPD, HNRNPF, HNRNPH1, HNRNPH2, HNRNPH3, HNRNPK, HNRNPM, HNRNPR, HNRNPU, HNRNPUL1, HSPA1A, HSPA8, HSPB1, HTATSF1, IK, ILF2, ILF3, ISY1, JUP, KHDRBS1, KHDRBS3, KIN, LSM2, LSM3, LSM4, LSM5, LSM6, LSM7, LUC7L, MAGOH, MATR3, MFAP1, NAA38, NCBP1, NCBP2, NCBP3, NKAP, NOSIP, NRIP2, NSRP1, PABPC1, PAXBP1, PCBP1, PCBP2, PHF5A, PLRG1, PNN, PPIE, PPIG, PPIH, PPIL1, PPIL2, PPIL3, PPIL4, PPP1CA, PPP1R8, PPWD1, PQBP1, PRCC, PRMT5, PRP4K, PRPF18, PRPF19, PRPF3, PRPF31, PRPF38A, PRPF4, PRPF40A, PRPF6, PRPF8, PTBP1, PTBP2, PUF60, QKI, RACK1, RALY, RBBP6, RBFOX2, RBM10, RBM17, RBM22, RBM23, RBM25, RBM39, RBM4, RBM42, RBM5, RBM7, RBM8A, RBMX, RBMX2, RNF113A, RNPS1, SAP18, SAP30BP, SART1, SDE2, SEC31B, SF1, SF3A1, SF3A2, SF3A3, SF3B1, SF3B2, SF3B3, SF3B4, SF3B5, SF3B6, SLU7, SMN1, SMNDC1, SMU1, SNIP1, SNRNP200, SNRNP27, SNRNP40, SNRNP70, SNRPA, SNRPA1, SNRPB, SNRPB2, SNRPC, SNRPD1, SNRPD2, SNRPD3, SNRPE, SNRPF, SNRPG, SNU13, SNW1, SRPK1, SRPK2, SRRM1, SRRM2, SRRT, SRSF1, SRSF10, SRSF2, SRSF3, SRSF4, SRSF5, SRSF6, SRSF7, SRSF9, STEEP1, SUGP1, SYF2, SYNCRIP, TCERG1, TFIP11, THOC1, THOC2, THOC3, THOC5, THOC7, THRAP3, TOE1, TRA2A, TRA2B, TRIR, TTC14, TXNL4A, U2AF1, U2AF2, U2SURP, UBL5, USP39, WBP11, WDR77, WDR83, XAB2, YBX1, YBX3, YJU2B, ZC3H18, ZCCHC10, ZMAT2, ZNF207, ZNF830
Column: 41598_2019_40759_MOESM2_ESM.xlsx-SupplementaryTable1_NormalVsTum-Symbol; 41598_2019_40759_MOESM3_ESM.xlsx-SupplementaryTable2_TumorVsMeta-Symbol
Caption: Hegele et al.3 between normal mammary gland tissue and matched primary breast tumor (Fig. **1**)  Supplemental Table 1

Paper: PMC6445126
